Paper: PMC6048556
Gene lists read by software from the paper's tables and supplementary files (Rummagene). Names were converted to human gene symbols, whatever the organism studied; row order is not kept.

Column: pnas.1722299115.sd05.xlsx-Dataset_S5-Gene_Names
Genes (116): ACTN1 AHNAK BABAM2 BAG2 BCLAF1 CAPZA1 CAV1 CEP128 CEP192 CPSF2 CRYAB DBN1 DDX5 DHRS2 DHX15 DYNLL1 EEF1A1 EFTUD2 ERH FBL FLNA FLNC HNRNPU HSPA1A HSPA6 HSPA8 HSPB1 KIDINS220 KRT18 KRT75 KRT8 KRT80 KRT81 MAGED1 MYH10 MYH9 MYL6 NDUFS8 NES NONO ODF2 PATZ1 PGAM5 PHB1 PHB2 PLEC PRDX1 PRKDC PSMA1 PSMA2 PSMA3 PSMA4 PSMA5 PSMA6 PSMA7 PSMB1 PSMB2 PSMB3 PSMB4 PSMB5 PSMB6 PSMB7 PSMB8 PSMC1 PSMC2 PSMC3 PSMC4 PSMC5 PSMC6 PSMD1 PSMD11 PSMD12 PSMD13 PSMD14 PSMD2 PSMD3 PSMD6 PSMD7 PSMD8 PSME3 RPL10 RPL12 RPL18A RPL19 RPL23 RPLP0 RPS11 RPS14 RPS15A RPS16 RPS27 RPS27A RPS6 RPS8 RPS9 RUVBL2 SLC25A3 SLC25A5 SMARCA2 SMARCA4 SNRPA SNRPB SNRPD1 SNRPD2 SNRPD3 SNRPE SON TAF8 TCOF1 TRIM3 TTN TUBA1B TUBB TUBG1 VCP VIM

Column: pnas.1722299115.sd02.xlsx-Dataset_S2-Gene_names
Genes (7): CAPZA1 CAPZB COIL KPNB1 PSME3 RCC2 VDAC2

Column: pnas.1722299115.sd01.xlsx-Dataset_S1-Gene_Names
Genes (25): BCLAF1 BRD9 C1orf35 CEP152 DDX5 DHX15 DYNLL1 ERH FAU MATR3 NDUFS8 PLEC PRPF40A PSMA1 PSME3 RBM39 RP9 RPL22 RPS26 RPS27 SF3B3 SF3B6 SMARCA4 SREK1IP1 ZCCHC17
